Paper: PMC12901064
Source: Rummagene, which extracts columns of genes from supplementary tables. Genes are given as human symbols even where the study used another organism, and not in the table's order.

Column: 41598_2026_36368_MOESM4_ESM.xlsx-Sheet1-Targets
Genes (13): ADRB1, ADRB2, ADRB3, ANXA1, CHRM1, CHRM2, CHRM3, CHRM4, CHRM5, NR3C1, NR3C2, PGR, PLA2G4A
